Paper: PMC4113780
Source: Rummagene, which extracts columns of genes from supplementary tables. Genes are given as human symbols even where the study used another organism, and not in the table's order.

Column: 1743-422X-11-126-S4.docx-0-Symbol
Caption: of GAPDH and ACTB housekeeping genes was assessed at both times p.i. (Additional file **4**)  Additional file 4: Table S4High correlation of microarray and qRT-PCR data for a subset of immune response genes. Confirmation of expression of selected differentially expressed (array) IFN signaling genes at 24 and 96 h post JUNV infection of NHA by qRT-PCR using cDNA from JUNV-infected NHA and from mock-infected control cells. P-values originated from statistical analysis of fold-changes for qRT-PCR are provided in the table. ND, not determined  Click here for file
Genes (20): IFI27 IFI35 IFI44 IFI44L IFI6 IFIT1 IFIT3 IFITM1 IRF7 IRF9 ISG15 ISG20 MX1 MX2 MYD88 OAS1 OAS2 OAS3 OASL RIGI

Column: 1743-422X-11-126-S1.docx-0-Upstream_regulator
Caption: IFN-stimulated transcripts included those known to be up-regulated in response to type I IFNs (IFIT**1**)  Additional file 1: Table S1Predicted activated and inhibited upstream transcriptional regulators in NHA infected with JUNV. Significance of Upstream Regulator Analysis was based on combination of the activation z-score (-2 ≥ Z ≥ 2) and overlap P-value (P < 0.05). Predicted activation state is depicted in green for inhibited or in red for activated upstream transcriptional regulators. Upstream transcriptional regulators that are likely involved into regulation of gene expression at 24 h p.i. only are not highlighted, at 96 h p.i. only are highlighted in light grey, at 24 and 96 h p.i. – highlighted in dark grey  Click here for file
Genes (47): BRCA1 CHUK CLDN7 EIF2AK2 GAPDH GFI1 IFNA1 IFNA2 IFNAR1 IFNB1 IFNG IFNL1 IKBKB IKBKG IL1RN IRF1 IRF3 IRF5 IRF7 IRGM JAK1 KDM5B KRAS MAVS MYD88 NFATC2 NR3C2 NUPR1 OSM PAF1 PARP9 PTEN SASH1 SMAD4 SOCS1 SOCS3 STAT1 STAT2 TGFB1 TGM2 TLR3 TLR4 TNF TNFSF10 TP63 TRIM24 USP18
